Gene lists read by software from the paper's tables and supplementary files (Rummagene). Names were converted to human gene symbols, whatever the organism studied; row order is not kept.

Genes (73): KLRC1 MEF2C IFI6 COMMD3-BMI1 YME1L1 ARMC3 FAT2 SERPINE1 MLLT11 RADX DUSP18 S100A2 CCDC159 HMOX1 RFESD TRABD2B GADD45B SUGCT TOX MAF CNR1 EFEMP1 BAMBI MGST2 IFNGR2 GBGT1 SHC4 EID3 ADGRL2 IFI44L PRSS12 PCDH7 CLIC2 EVI2A SLC7A11 ACTBL2 AREG EMILIN2 HSPA6 ASB5 KLHL31 PKIB GALNT10 ANKHD1-EIF4EBP3 PCYOX1L RBMS3 ANKRD1 TRPC4 FGB SLC35F3 MSR1 TSPAN7 SDHAF4 CHSY3 INHBA MAGEE1 EPHA5 FLRT2 NTN4 CBY1 PLA2G4A ZFHX2 IL7R ZNF862 ZNF709 TMEM17 NSUN6 OSCP1 SLC8A1 SLN SNX22 NEBL SNAI2
Column: 40659_2024_487_MOESM2_ESM.xlsx-upregulated-genes

Genes (86): EMP1 PIK3C2B RORA TNF SPTLC3 CCM2L ATP6V0A4 CRABP2 GPRC5B ARRDC4 FZD5 BNIP3 EFNA3 P4HA1 SPRY1 MMP7 SMTNL2 VXN CHRFAM7A WNT7B ZNF578 RAPGEF3 EHD3 PAQR5 G0S2 HILPDA RAP1GAP2 FAM110C S1PR3 ADM PTGES SPNS2 AOX1 KDM7A BCAS1 ROBO2 CA2 COL9A2 CCDC88B PCDH1 PLAT C1QL1 DEFB1 KRT4 LIPC ANKRD37 PPFIA4 KCNJ13 JUP CIART ARRDC3 PRKAG2 ARHGEF3 BIRC3 FCAMR SLC37A2 VNN1 ICOSLG TNFAIP6 SEMA3D AXIN2 PDK1 CCN5 CECR2 TXNIP NID2 PFKFB4 ADORA2A XKR7 FAM107B DDIT4L ZNF20 CD9 COL14A1 ITGB8 CA9 ERRFI1 SOWAHD KIAA0513 KCNC3 SLC5A3 LY6K GPER1 NDRG1 HS3ST1 GNG4
Column: 40659_2024_487_MOESM2_ESM.xlsx-downregulated-genes

Genes (489): COX5B ATXN10 MACROH2A1 RPS11 STARD9 ZNF428 LRRC59 SUMO4 MRPL37 TFAM PAFAH1B3 RPL7A GNAS TMEM33 NDUFA7 STAU2 RBM4 ADCK2 OCIAD2 PDIA4 CTSZ MGST1 NNMT ATP5F1A PPAT TTC28 XPO1 RPA2 PA2G4 RPS2 IPO7 MT-CO2 CD44 HMGB1 HLTF PSMC1 SRSF2 EEF1E1 METAP1 ABCF3 GNPDA1 PAK2 MYL1 CLIP1 NPEPPS FBL NDUFV2 SLC25A24 CADPS NDUFA12 SFXN1 OTUD4 MFGE8 MYO1D EIF4H UBE2V2 NDUFS5 NSFL1C SACK1H TPI1 RPL14 RPS17 FAM162A RALA PFKL RUVBL1 SEPTIN2 MYOF HSD17B4 CRIP2 LIMA1 CEP131 KARS1 EPB41L3 CYFIP1 LACTB TGFBI RPS23 PSMD3 RAB5C CRYZ R3HDML VAT1 AFG3L2 TXN SLC25A4 GPI PLIN3 ALDOA HNRNPA1 EHD4 RHOA SCAF8 RPL27A EIF4A1 C4B VASP RPL15 PSPC1 SVIL TRAF3 HLA-B SYNE1 CKAP4 APOBEC3B CHP2 RRBP1 SERBP1 FARSA RANBP1 TECR ACTR2 TFRC SQOR ARHGAP29 YME1L1 NCF2 RPL17 EIF2S2 CCT7 PCNA ZYX TRIM28 ACLY BYSL EIF2A PRKDC IDH3B RPL5 ARPC3 SF3B3 ARPC2 NDUFB5 SMC4 KATNAL2 AHCY H2AC6 NDUFB9 EIF4B CRTAP BAIAP3 TMX1 MCM6 YWHAE ZRANB2 CHCHD3 PANK4 FKBP15 NDUFS3 TCP1 RNF113A PABPN1 ISG20L2 GPBP1L1 LMNA EIF5A UQCRC1 CLIC1 RPS12 CNDP2 UGCG LAMC1 CANX PSMD6 NDUFA8 PYGM STAU1 HMGA2 GOT2 PSME2 CAPNS1 EIF3B COPA PSMA5 DYNC2H1 AKAP8 PDCD6IP LAMC2 CNPY2 ZC3H14 DDX56 RPS13 MDH2 RBPMS NOP56 ESRP1 COX5A CYC1 BOC SLBP EEF1B2 EIF3E ACAT2 NUDT21 SDC4 STOML2 FBF1 NUCLEOLIN RPL4 SNU13 CBR1 RPL35 ILF3 INO80D SLC25A11 PSMD14 RCC2 EIF2S3 SQSTM1 PFKP RPS15 KIFC3 FBP1 CEP55 ERH BCL2L13 PDIA6 CCDC102A QPRT ATIC RPS7 MRPS7 MARS1 MCU IFI16 PRRC2B EIF6 CCN2 PPP2R1A DHCR24 UBA1 RPA1 CKB HMGB2 RAB11A PRPS1 CNTLN G3BP2 EFHD2 LDB3 TBCA GNAI2 OAT RPN1 TGFB1I1 BUB3 CTNNA1 SLC25A1 DSTN RANGAP1 RPS8 DNM1 SMTN NARS1 MCM3 SPTLC1 ELAVL1 RPL24 RNF19B TNIP1 ADD3 GNAI3 RPL31 NDUFA9 RPL26L1 RPL10A PCBP2 COPB1 SMC2 GART CDKN2A SSB IL7 FHL2 CAP1 HNF1B NTPCR IMMT RAD23B MYO1F ALDH18A1 IARS1 RPL3 PSMA4 PHB2 PSMA6 IKBIP PTPN1 VARS1 POLR2I RAB7A LTBP4 RHEB EVA1A ATAD3B HADHA ADSS2 TLN1 FARSB HM13 MCM7 STRAP MAP1B ATP5PB NDUFB4 PEA15 MAGT1 RPL21 NACA ANXA3 RAB5A ACAP1 ALYREF RPL8 LPP RAB6B PSMC6 H2AC14 UBA6 BASP1 RAC2 ITGAV SF3B2 LEF1 MYL9 CTNND1 FDPS ATP2A2 TSLIG3A MCM2 RBM3 SRSF6 MYO5C NDUFAF3 RNF114 LARP1 HSPE1 TWF1 ACTR3 LMNB2 C6orf163 NUFIP2 FASN SND1 RPL9 AKAP8L THRAP3 TRIM21 ADGRE3 PCBP1 TALDO1 EMD NCEH1 PAFAH1B1 TSN GCN1 ACAT1 ITGAM HDLBP CCT6A PLS3 VCL RFC3 SCARF1 RPL12 CYB5R3 RFC5 RPL35A LIMD2 MAP4 PGD COX4I1 CNOT1 ASPH RPL10 DNAJC13 TAX1BP1 USP14 SFXN3 UQCRC2 ABCE1 EMG1 IMPDH1 FMR1 TMOD3 MYO1B ADD1 XRCC6 EPS8L2 RPS10 GMPS PDLIM2 RAP1A GSTP1 HYOU1 ACSL4 HSPA4 SHMT2 NAP1L1 H3C15 MTDH PTPN13 RPL27 KLHL6 SRCAP LAMB1 SEC22B RBM26 RNH1 LMAN1 NDUFS7 MSH2 ACADM PSMD5 MYO1C LSM14A VPS26A PPIB KPNA2 EIF3F SLC2A1 FUBP1 CNOT12 RPS24 ARPC5L PPP1CC CAPG RPL6 COLGALT1 HADHB DEK DYNC1I2 KANK2 GNB4 TXNRD1 PSME1 ATP1A1 LGALS3 CYLD NDUFB8 GRN SPAG9 PRMT1 YWHAH CAD PPP1R12A TARS1 RBBP4 EIF4G1 GIGYF2 RPS25 CTSD RPL13A ZC3HAV1 GANAB EFTUD2 MPLKIP QARS1 SEPTIN11 NCBP1 NDUFA13 QKI MMP14 EIF2AK2 GLO1 PFN1 PRDX3 TAGLN2 NDUFS1 RPLP2 CCT2 MYL12A TRPM8 MPRIP RPN2 MRPL9 VPS35 CNTNAP3 ACAD9 P3H2 H1-6 DDX39A CEP170 MCM4 NDUFA10 PTPN14 CYBRD1 PCMT1 MAT2A
Column: 40659_2024_487_MOESM3_ESM.xls-NG-Unnamed_5

Genes (480): TRIM21 GIGYF2 CAPG RPL7A SVIL SFXN3 MYO1B SACK1H RPN1 MTDH FBL EFTUD2 ALDH18A1 FARSA FHL2 HADHA FDPS KANK2 NDUFB5 CNDP2 PRKDC CTSZ GART RPL6 SMTN MRPL9 EIF4A1 PSMD3 R3HDML MCM3 PLOD1 H3C15 PLIN3 MARS1 NACA CCN2 CRIP2 CAV3 RPL27A NDUFS3 UQCRC1 RPS25 NCF2 SLC25A4 RPL8 NDUFB9 UGCG FBP1 CEP131 SUPT16H SEC22B ILF3 SHMT2 MAP1B EIF3B KARS1 STOML2 PA2G4 GANAB SND1 GNAS BOC BYSL MCM7 RPL26L1 HMGA2 SLBP ACAD9 RAB7A SMC4 IARS1 RPL12 ZC3HAV1 ITGAV CYC1 DNAJC13 NPEPPS MYO5C TSLIG3A NCEH1 PCBP1 RPS24 LIMA1 PDIA6 CCT6A LACTB PANK4 EIF2AK2 RPL15 ZC3H14 CKB PEA15 RPL21 HM13 CTNNA1 ATP5PD ESRP1 TFAM FBF1 GNAI3 BAIAP3 FMR1 PSMD5 EIF4H ATIC NDUFB4 RPS13 C4B HLA-B RPS12 EHD4 AHCY RAD23B TRIM28 SLC25A24 DSTN ADD3 FKBP15 AKAP8 GPI PFKL RANGAP1 OCIAD2 RPS11 SF3B2 HNF1B VASP NDUFA9 THRAP3 LGALS3 PTPN13 DNM1 RAB5A RNH1 ADD1 RBM3 ABCE1 MYL9 EIF2A EEF1E1 CAPNS1 MSH2 PSMC6 ERH UBE2V2 NDUFA8 PPP1R12A NUDT21 TMOD3 ZYX KATNAL2 ALDOA CRTAP QARS1 IMMT COX5A ZRANB2 PTPN14 PAX8 VPS26A PRPS1 HSPA4 RFC5 TARS1 MCM6 SF3B3 ADCK2 TNIP1 EFHD2 S100A9 NOP56 RPS15 TAGLN2 MPRIP PRRC2B RNF19B TMEM33 CNTNAP3 PRMT1 AKAP8L CEP170 EMD SLC25A1 ACAT2 TMX1 GCN1 FASN NAP1L1 GOT2 TXNRD1 H1-6 TPI1 ARPC3 RPL13A ADAM33 UQCRC2 SRSF2 GPBP1L1 TECR KPNA2 MFGE8 RBM4 USP14 KLHL6 LEF1 EIF3E EIF5A PCBP2 SRRT GLO1 P3H2 MAT2A CANX GMPS HMGB2 PDCD6IP ZNF428 ANXA3 EPS8L2 MYO1D SPCS3 PSMD14 EMG1 ISG20L2 NDUFS5 CKAP4 RPN2 RBBP4 RPL3 MCM4 MYOF COLGALT1 CLIC1 RBM26 ARPC2 NDUFA12 GNPDA1 QPRT LPP CNPY2 POLR2I PLS3 KIFC3 ATAD3B STRAP HLTF OTUD4 ACADM EPB41L3 NDUFA10 NOP2 NDUFS1 MYO1C MGST1 TPD52L2 DEK CYB5R3 COX4I1 MAP4 DDX39A PDLIM2 NDUFV2 SUMO4 MMP14 ITGAM FKBP1A RCC2 NUFIP2 MRPL37 STARD9 EIF2S3 GSTP1 CTNND1 NDUFS7 PSMA5 RARS1 PAFAH1B1 TGFBI ATP1A1 PDIA4 LAMC1 MYL12A ACTR3 TAX1BP1 G3BP2 YME1L1 RPL31 ALYREF TRPM8 RPS2 PPP1CC DYNC2H1 RAB6B ACSL4 CYFIP1 CNOT12 H2AC14 PFKP CHCHD3 DUSP23 PSME1 RPL35A AFG3L2 SQOR LARP1 IKBIP EIF3F IPO7 NDUFA13 SSB MCM2 ARHGAP29 RPS17 CLIP1 VARS1 IDH3B VAT1 APOBEC3B TWF1 TGFB1I1 PAFAH1B3 EIF4G1 RPL27 LMNA SMC2 COL18A1 SDC4 CCT7 LMAN1 NNMT ABCF3 RHEB QKI TSN SCAF8 LRRC59 RPL4 PYGM EVA1A SFXN1 CAP1 MPLKIP RBPMS SLC25A11 PRDX3 RPL14 COPA TOMM22 RFC3 RPL5 CTSD NDUFAF3 COX5B HSPE1 RUVBL1 NSFL1C H2AC6 CCDC102A FARSB SPAG9 EIF2S2 PSMC1 LMNB2 SNU13 VCL CCT2 RALA COPB1 TALDO1 STAU2 NDUFB8 ARPC5L CDKN2A RANBP1 CBR1 PCNA PSME2 RPA1 HNRNPA1 RAB11A LAD1 ATXN10 NUCLEOLIN FUBP1 GNAI2 NARS1 RAC2 SBSN MT-CO2 XRCC6 SLC2A1 SRSF6 PSMA6 ACTR2 EIF4B PSMA4 RRBP1 ACLY CAD ACAT1 PPAT RHOA PSPC1 ATP2A2 STAU1 ACAP1 MACROH2A1 BUB3 C6orf163 YWHAE XPO1 LSM14A ADGRE3 TRAF3 TLN1 FAM162A RPL35 PGD TCP1 ELAVL1 SEPTIN11 OAT SERBP1 ATP5PB CEP55 RPLP2 UBA1 PAK2 GNB4 CYLD PPIB ATP5F1A RPS23 RPL10 PHB2 RPS7 METAP1 PTPN1 SYNE1 RPL17 EIF6 PFN1 BASP1 NDUFA7 PSMD6 IMPDH1 MRPS7 YWHAH TFRC HYOU1 RNF114 PPP2R1A CD44 RPL10A RAP1A DHCR24 UBA6 SQSTM1 RPL24 IL7 DYNC1I2 RPS8 TXN RPL9 HMGB1 RPS10 RAB5C MDH2 HSD17B4 MCU DDX56 MYL1 SPTLC1 MAGT1 SRCAP IFI16 VPS35 NTPCR SEPTIN2 LTBP4
Column: 40659_2024_487_MOESM4_ESM.xlsx-Sheet1-Unnamed_5

Paper: PMC10946153
